Paper: PMC5288176
Gene lists read by software from the paper's tables and supplementary files (Rummagene). Names were converted to human gene symbols, whatever the organism studied; row order is not kept.

Column: oncotarget-07-53165-s002.xlsx-Supp_Table_5-Supplemental_Table_5
Caption: differentially expressed T-UCRs were increased in the cancer and none were decreased (Figure 1A, **Supplementary Table S1**)
Genes (17): CASZ1 CCAR1 EGR1 LCOR MGA NFAT5 PCBP2 PEX14 PRPF39 PTBP2 PUM2 QKI SETD5 SP3 TCF12 ZEB2 ZFR
